Paper: PMC9946831 (part 2 of 3)
Gene lists read by software from the paper's tables and supplementary files (Rummagene). Names were converted to human gene symbols, whatever the organism studied; row order is not kept.

Column: 41586_2023_5710_MOESM4_ESM.xlsx-ED_Figure1-Unnamed_48
Genes (2299): DIPK1B, TMTC1, KDM6B, TMEM63C, CNFN, JAG1, KIT, ASTN2, ANKEF1, CYP1A1, PAPPA, ZCCHC12, FRMD4A, ZCWPW1, STC2, DAPP1, TLE2, RASGRP1, NFKBIZ, PTCHD4, SLC15A2, CAPN12, SLA, TM4SF19, PRDM11, RASD2, C3, TACSTD2, CA3, TNFRSF1B, AGAP2, ATP8B4, FAT2, DRC10, KHK, ABHD4, SLC17A7, SAA1, ITGB3, CELSR3, CCDC184, NUP210, SLC67A2, KIAA1191, DUOXA1, TMEM178B, DDIT4, ITPRIPL1, TMEM182, NOVA1, CA13, TNFRSF10A, PTPN22, SRSF12, ITGA7, DOK3, BKGD, L3MBTL1, GIMAP2, MNMIP1, PROM1, TMEM35B, RNF208, SH2B3, HLA-DOB, ARHGEF9, KALRN, FRMD4B, SEMA3G, TSPAN1, PDK3, DSG2, NFAM1, TREM2, SLCO2A1, BLACAT1, INSYN1, PRR29, LIF, POLR3G, FNDC1, FAM117B, ALDH1A3, TCHH, IL1RAP, TMEM164, CACNA1S, COQ8A, CFAP92, EDNRB, DCHS1, MAL2, CADM1, CADM3, CYSLTR2, CYP3A7-CYP3A51P, NPPB, COXFA4L3, HIF1A, OPCML, TMEM253, LRIG1, EBI3, DDO, PIK3R5, NLRP3, PRPH, PPP1R3B, HSPA13, SPSB4, SC5D, AKNAD1, QPCT, ST6GALNAC5, PKIB, FAM241A, ZBTB44, ST3GAL6, MAPK15, H2BC21, SYT7, KCNMA1, CLDN16, TLCD5, TMEM79, OCA2, GRIK5, ITGA11, SDK1, SLC44A3, FAM222A, DCBLD2, BMP2, FRG2C, SQOR, PRR5L, NETO2, NXPH4, SPIRE2, PCYT1B, PMAIP1, RIC3, ASPNAT, PAQR9, ZP1, VNN1, BIK, RETREG1, ELMOD1, FMNL2, MCIDAS, LETM2, RHCG, SLC11A2, TANC2, CYP26B1, RHOV, HCK, RHEBL1, ADAMTSL4, CNTN5, PLXNB3, SAMD8, NATD1, CLYBL, CCR1, PIEZO2, TTBK2, OLFML2A, CASK, CAMK2A, KANK3, ASRGL1, RGS18, BEND7, C1QTNF1, GGT1, WNT5A, CD4, VEGFA, PDE6G, HSD17B6, SRPX2, KCTD4, PPP1R14C, PYROXD2, SEC14L4, APOBEC3H, LAMA4, GALNT18, EGF, TRIT1, SLC18B1, C2orf78, TNFSF15, F11R, ADAMTS20, EVI2B, PITX1, NHERF1, ANKRD45, RUNDC3B, HAS1, SEMA3B, SLC41A2, NTSR1, CCDC138, GDF6, CD46, HTR1B, FPR1, CADM4, DNAAF11, CST4, SLC16A10, LHX1, SERPIND1, TRIM61, CD79B, ACSM3, ASB2, MTHFS, PPM1H, CABP7, RELL1, MEST, INHBE, TCIM, ITPR1, FRZB, ACSS1, SLC39A14, CFAP57, PDE1B, GNA14, TG, ISG20, NFIA, GASK1B, ROPN1B, KCTD12, LAMA3, SLC35G2, FPR2, TNFRSF10D, SCN4B, LPL, HLA-DOA, ANK2, SLC7A8, CASKIN1, CA8, ACVR1C, GXYLT1, LRRC61, YPEL4, RAD51C, OSGIN2, CSF1R, CEND1, SHB, CCDC51, MTSS1, OCIAD2, TNFRSF25, SAMD3, TMEM80, TMEM169, ANGPTL4, F2RL1, RNF157, MTCL3, TXNIP, PRXL2A, KMT2A, MINAR1, AHI1, PDE11A, CERS4, ANKZF1, RAB33A, INKA2, NPM2, FAM149A, POPDC3, CACNA2D4, TET3, CPA3, DNALI1, PLCD4, ADAM28, MT3, PHLDB2, INAVA, PAIP2B, OBSCN, REPS2, TLR3, CCDC152, TLR1, ZNF620, CCL3, CDH24, C1orf226, PLTP, PDGFRL, TTLL7, SAA2-SAA4, CASP1, PLA2R1, POPDC1, TSGA10, EFHD1, SLC52A1, SERPINA1, RXFP3, DNM1, CLK3, SMN1, LRATD2, HES2, OXGR1, FAAH, ENAM, RPE65, ABCC3, IGF2R, UBXN10, TMEM52B, TUBB2B, SERPINA9, TNFSF10, AKAP3, PSG2, GABRE, JMJD1C, P4HA2, SCG2, AKR1C2, C2orf92, PREX1, BNIP3, ESM1, SPN, AZGP1, CES4A, CRABP1, FAM227A, STBD1, PLCB2, CSF2, DDT, LHFPL1, MYZAP, LDAF1, SLC7A4, XKR9, KREMEN2, SOX13, CIPC, ZNF334, RAB6B, CCND2, MYEF2, FEZ1, HYAL3, IPMK, PKP2, TMEM156, ARSI, RND1, FRAS1, B3GNT5, GABRA5, ADGRL1, RNF180, CDON, TNF, SMPDL3B, CA12, SERPINI1, CD40, AGTRAP, SOX7, ICOSLG, CHD7, MAP3K15, CCDC69, ZNF280B, NRG4, SAMD15, TSPAN11, GPRIN3, GPHRB, PLCG2, PDZD2, PLPP4, TFR2, PROS1, SCD5, OCLN, NPC1, CD52, PIGZ, AFAP1L2, AIF1L, ACYP2, ORAI3, PRSS8, C1GALT1C1L, WASHC1, PLAT, MAP4K2, ATP2A3, CYP11A1, WT1, SULT1C2, TMEM179, GPLD1, PDGFB, SLC15A5, FBXO32, IL12A, PICK1, MESP1, ZFP57, CASP10, TMEM170B, MAFB, VSIG1, DENND1C, CCDC183, MPZL2, SIPA1L2, NMNAT2, CASP8, RELB, PAPLN, C14orf39, LIN28B, NTN1, COLQ, GLDC, MAPK13, SERPING1, CNNM4, USP49, GUCY1A2, CORO2B, NAALAD2, P2RY6, PADI2, PROCR, H2BC11, TMEM86A, IGSF10, MMP1, RIPOR3, CIMAP1C, OSBPL6, CD70, ABLIM1, PDE10A, MMP24OS, MTUS2, RPS6KA5, KIF5A, C16orf89, CCDC190, DNAL1, AKR1B1, GBP2, ANKRD34B, GPR87, C2, LTF, VCAM1, PTPN3, SACK1B, ZNF462, KY, PPT2, COBLL1, CHRM4, PRNP, NKX2-5, LACC1, TBC1D10A, GRHL3, H2BC5, CNIH2, GJB5, SH3GL3, KRT80, CREG1, FAM167A, MMP9, NUP62CL, KCTD16, SUCNR1, NEFL, NGFR, GATM, CNKSR1, ABLIM3, CMKLR1, BEST1, FAIM2, LARGE2, IDS, SLC38A3, CDK5R1, HSD17B8, GTF2H2, GLRB, SNX33, SEZ6L2, TMEM145, ARHGDIB, HFE, CEBPB, WWC1, BID, FREM2, EFNA5, ACTN2, BOC, TTPA, B4GAT1, GDPD1, IRF4, GSTM3, CFAP54, H2BC12, MANEAL, APBB1IP, MXD1, SLC5A3, MED12L, FAM169A, MMP3, ATP1B2, DENND2D, TSLP, ABCB9, CTSV, LRCH2, CD83, CUZD1, SAT1, DNER, GPR39, KCNMB1, NFKB1, TMEM170A, CEP19, INSIG2, FNDC3B, PLCH1, TFPI, PANX2, CD58, CST1, NOS1AP, SYPL2, HCN4, CSF3R, EPHA3, PSMB9, ADGRF4, ERO1B, KDR, ADGRE1, HSD17B2, COXFA4L2, TSNAXIP1, RNF125, DLX1, AKR1B10, SLC35E4, TMEM132B, VANGL2, ENTREP2, PDRG1, GPRC5B, SPP1, RNF19B, NTM, CCNE1, CD93, HLA-A, CHEK2, DUSP6, TSPAN6, PLXNC1, TBC1D8, IFNGR1, PDE4C, TXLNB, SNAI3, VWA5A, CFAP300, ACP3, SNRPA1, CLCN2, HPSE, CCDC102A, CLN8, FCGBP, PIWIL2, SLC2A13, CLU, NEB, RYBP, TPPP3, BTN2A2, CIITA, SLC8A3, ATG16L2, NFKBIA, KRT79, MAP3K21, FAM221A, RBM47, RHBDL3, NSUN7, RENBP, RUNX3, COLEC10, CDO1, HOMER2, CMBL, IQGAP2, BCL2A1, GPR143, MSMO1, ITGA2, CERS1, CNIH3, SCN2B, FXYD6, CXCL2, ST20-MTHFS, TMEM51, CDCP1, SLC25A37, ABI3BP, SPTLC3, BHLHE40, CDC42BPG, KCNC1, DOCK4, PODXL2, PLA2G12A, TMEM151B, HOXB13, CEP295NL, P2RX5, GABRR2, FES, HPCAL1, PTPRR, SLC19A3, TESK2, SNCA, ARHGEF3, C16orf86, CDKL3, EFNA3, CGNL1, CA9, ZMYND12, PNP, CXCL8, ALOX5AP, DDIT3, IL12RB1, PLAAT4, BTK, ANKRD2, TP53I11, FMOD, KCNJ10, CD69, THTPA, KIF1A, BAIAP2L1, HSD17B12, RAPGEF5, CYP27B1, TMEM150C, MYOZ2, CLDN6, CSMD3, ADCY5, GLS2, HIVEP2, APLN, TLCD4, CDKL2, EFNB1, ZFHX2, KCNN3, HEPHL1, NRP2, EPHB3, TCN2, ZG16B, DOC2A, LANCL3, COL2A1, ESR2, DRAXIN, ZBTB8B, ZNF296, ITPR2, FIBIN, TEX15, CD14, LMTK3, RHPN1, ELOVL7, UBXN2B, OSBP2, FBXO2, IGFBP2, PIR, PCLO, CX3CL1, ABLIM2, OTOF, ADRB1, DMGDH, RNF215, FAM43A, RTP4, FRMPD3, CHI3L1, IFNLR1, THRB, TFCP2L1, CBLN3, MLPH, HBEGF, CYB5A, SMIM3, EFNA1, AKR1C3, CMTM4, PRKAA2, IL1RN, FAM47E-STBD1, SAMD10, PRUNE2, AREG, MATCAP2, RGL1, RBM20, DDX51, PHOSPHO2-KLHL23, HLA-F, RBPMS2, CFAP91, APOBEC3D, SCARB1, C2orf72, NBL1, MAP3K8, WFIKKN2, CCL11, LRG1, HFM1, DLK2, HAP1, PLIN2, TNFSF4, PRSS3, HID1, SLC43A3, CNKSR2, CDS1, PLOD2, LRP1B, ZFYVE28, KCNN1, NOTUM, UCHL1, KLHL15, B4GALNT4, GDPD5, MMD, TLCD3B, ARFGEF3, RASSF5, SEMA3C, VWCE, CCNO, SFR1, B3GNT2, SGK2, SAMD14, SEMA4B, TIAM1, VIPR1, MAPRE2, POSTN, ENC1, ZNF219, ATAD3C, YPEL5, CLXN, CLEC2B, HSD11B1, SAMD12, H2AC6, DMRTA1, WBP2, MRAP2, HHEX, MPZ, RIPK3, ENTREP1, CXCR4, ZDHHC23, TLR7, POMGNT2, KCNMB4, ARRB1, FBXO16, TSPAN18, CYYR1, ICA1, SGCD, ZNF391, CHGB, CD274, KCNH6, SYTL4, KLLN, GABRA2, RPRD1A, MME, ACOD1, TMC6, CDC14A, FGF7, NOD2, MYO7A, TSPAN12, AMPD3, RARRES2, MAP1LC3B2, MEI1, PDLIM3, BCL11A, SIRAL2, WHRN, MYORG, TGM2, FAM241B, CYP3A7, NIPAL4, GPR157, YPEL3, PI3, FHOD3, PPM1E, SLC68A1, C11orf71, DNAH14, JAG2, GALNT14, KYNU, CHM, SP140, HOXB9, MST1R, RAB9B, FOXJ1, ABCC6, PLEKHH1, VDR, SPATA12, IL1A, TRIM36, DMXL2, IP6K3, DHRS3, DRC8, SPATA17, IL20RB, HES1, CCL28, MUC13, TGFA, LRRC17, IL2RB, RBKS, ZHX2, IL1RAPL1, PRRG4, DAPK1, CFAP96, HAPLN4, HEY1, SH3BP1, SNRPN, PPP1R16B, ANXA3, H4C8, ATP6V0A1, KCNE3, CARMIL1, WNT4, ADAMTS12, TSPAN13, GPX3, GNGT2, GJD3, PAG1, COL10A1, NOTCH4, SLC35F3, KIFC2, GPR3, SUSD6, NRARP, LCP1, ACO1, FOXL2NB, CCPG1, KCNK3, TEX14, ACACB, CLBA1, SORBS2, FLT4, ZNF365, SPRED2, NTRK1, CCDC120, RND2, CYSRT1, ABTB3, DEMA1, CDH13, CITED4, PPARGC1B, DMTN, MDM2, PDGFD, MGAT4C, TMEM255A, MOCOS, COCH, COL4A6, ZNF630, LZTFL1, SOD2, KLHL29, HSPA4L, IGFN1, NPL, CLDN14, TVP23C, TNFRSF21, PKIA, CHRNB1, RRAD, DPP4, PPP1R9A, ABCG2, IRAK3, JMY, EML6, BCL2L11, EEF1A2, INSC, H1-3, DPYSL4, PRKD3, SDR42E1, EPB41, ADGRG1, PAPPA2, LUZP2, CXCL6, IER3, GCNT2, OSMR, FCMR, ADGRL4, CHCHD10, RAB39A, BMP6, CSF1, KLHDC7B, TMEM108, PIK3CG, MCAM, CMAS, TSPAN14, SH3BGR, CYP2J2, ALK, GALNT9, LTBP3, CCDC30, BBOF1, FBXO22, BNC1, ADRA2A, TRIM16, LYN, RYR1, GPR19, ARHGEF5, SGSM2, DENND6B, USP51, SLC46A1, KIAA1671, CCDC148, RAG1, MYH11, RAB3IP, MMP8, H3C4, RHOU, LONRF3, ANOS1, PSD4, BHMT, ABCG4, WDR17, MT1A, HLA-DPA1, CEACAM1, PARD6A, TMEM67, HPCAL4, MROH1, B4GALT6, FXYD6-FXYD2, HS3ST1, EMILIN3, DHRS2, IRF1, PLCL2, ALDH3A2, PFKFB4, CLIC2, SLC20A1, CYP24A1, NIPAL1, GCC2, SLC37A4, COL4A4, ADAM21, TAF1A, IL36RN, MARK1, ALDOC, DNAJC6, SNTG2, MLF1, RRH, DDTL, NR4A3, ABCA13, NFASC, UGT8, SIRPB1, LIMCH1, BEX1, NFKB2, GRB14, PTHLH, SLC25A36, MANSC1, LGALSL, MT1G, HHIPL2, MAN2A1, PLBD1, CFAP69, CHI3L2, ASPHD2, CRIP3, CFAP45, MYT1, INS-IGF2, PEX5L, NR6A1, SLC2A6, ANO4, DUOX1, CNNM1, KBTBD11, TEX9, IL31RA, NDNF, EFHC2, MICOS10-NBL1, FAM161A, RINL, SYT16, ARHGAP26, PKP1, MLXIPL, BCORL1, AOX1, PRELID3B, DUSP8, LRRC20, ERN1, CXADR, NPHP1, TREM1, DNAH6, SAA4, RIMS1, REL, CPZ, CLDND1, P2RX6, PNMA8A, CXCR2, SNURF, SNAP25, HENMT1, IL33, VNN2, CXCL5, GARIN1B, TOR1AIP2, SLC6A8, RWDD2A, ZC3H12C, RHBDL1, RDH12, HELB, LEPR, CD2AP, FER1L6, CXCL11, SORL1, IRAG2, CA11, KRT18, SLC9A7, KCNC4, CCNJL, TMEM40, BOLA1, H2BC18, NEMP2, C3orf70, DNAH3, CPNE5, SYT17, NFATC2, STAT4, SYP, FLVCR2, KIF13B, C2CD2, ITGB1BP1, ALX1, PSG1, PLEKHB1, ZDHHC22, GINM1, OTUB2, CCDC40, CPE, HNMT, CD36, DISP2, GREB1L, AP1S3, VGF, ACTL8, C5orf63, SLC50A1, FAM110B, DUOX2, PLEKHA7, DIRAS3, AFP, TRIB1, UBAP1L, STX1A, SH2D2A, FGF11, CSRNP1, BEST3, FOXQ1, SLC2A11, ADGRV1, APOD, SYNGR2, NCKAP1L, PTBP2, DYSF, HAGH, ADCYAP1R1, KCNJ2, IGIP, ANKRD29, MSI1, ZNRF2, FNBP1L, TNFAIP8, NTNG1, CPNE8, CD163L1, QPRT, COL11A2, EDA2R, HRH1, EXOC3L1, LSMEM1, ADORA2B, NRG2, CHAC2, DMBT1, BMP8B, FOXO1, TSC22D3, CABP1, CCDC181, AGO3, STRA6, ERO1A, MID2, FOXA1, NBEA, EPCAM, OTULINL, NBPF8, LRRC56, SARDH, PRELID2, FRMD3, RBP4, ZNF692, SNX32, ZNG1B, FAM162A, TP53INP1, CRACD, PRKCZ, GFAP, RGS17, RFX3, AKIRIN1, ZSWIM5, ENPP4, NHS, UCN2, ZNF589, TMEM272, FOXO6, ZDHHC14, CXCL16, AKR1C1, RELL2, YPEL1, GABARAPL1, SEMA4D, PADI1, TDRKH, TSPAN9, STAC, KCNJ12, RRAGD, RAB27A, SLC26A8, CYBA, GFPT2, ACYP1, PCSK9, IL7, BMPER, SRGAP3, SLC22A17, MPZL3, RARRES1, KLHL4, ADAMTS3, P2RY2, C2orf81, TANC1, IQSEC2, GCH1, CHRDL1, HEG1, DLG4, HSPA1B, CDKN2A, KCNS1, LONRF2, PPP1R3C, NEURL2, MUC22, ATPSCKMT, YPEL2, JUP, RAB26, PELI1, REEP1, CD74, NDRG1, SAA2, CLDN10, PTGES, STMN2, BCL6B, ANKRD1, FICD, SLC22A15, CNGB1, CNTN2, PALM2AKAP2, L1CAM, IL22RA1, TRPV3, IFITM10, HIVEP3, KCNIP2, PRICKLE4, ATP13A3, IL11, GPR68, SLC2A9, FBXO41, RAVER2, SLC29A1, BEND4, DUSP4, BFSP1, KCNIP3, LYPD6, SPAG1, SYT13, PMEPA1, TPCN1, LIN28A, PTGR2, SLC22A23, CCDC3, TOM1L1, TMEM158, SLC9A1, DGAT2, SERPINB4, TUBB4A, H2AC7, SORBS1, MOAP1, ATP6V1G2, GAP43, GLIS3, RIMS4, GCNT3, PTGS2, GPANK1, ZNF850, TP63, C10orf90, EMB, CFI, SPX, TIE1, SLC22A3, B9D1, TMEM125, GPM6B, KLHL24, ANK3, LIFR, MEDAG, HOXB8, CPT1A, RGS16, ST18, TLR2, THBD, TSPYL2, TNFRSF14, USP43, PRL, COL25A1, SH3RF2, TNNT1, GJB2, CD34, STXBP1, CLCNKB, DHDH, PNMA2, SERPINB2, TBC1D2B, CD200, ARC, SCG3, ARHGAP40, PARD3, CEP43, ATAD3B, DNAJC28, BTC, PPARGC1A, UTS2, ADGRL2, PBXIP1, PALD1, NFE2, INSYN2A, EMID1, TLCD2, RTKN2, SVIL, GRIP2, NAT2, NRG1, DNASE1, NXPE2, CFAP70, IFI30, B4GALT5, BTBD19, LHFPL2, SLC6A15, CLDN9, EHF, CPXM1, NANOS1, STC1, GAREM1, PADI4, SUSD5, KAT2B, PLAC1, NDRG2, MFAP3L, ARRB2, FRRS1L, C1orf115, NIBAN1, SCN2A, UPK1A, ETV5, H2BC15, MORN4, MDFI, EPHX4, GRAMD1C, EFHB, SLC29A2, OLAH, GPHN, LZTS3, ERAP2, CNNM3, PPTC7, TTLL6, ABCA6, FAM117A, B4GALNT2, FADS1, RPS6KL1, PHYHIP, DNM3, CDA, LHCGR, PIGH, RAC2, CTSH, ELAPOR1, COL17A1, MYOZ3, PLPPR5, COL9A2, SLC52A3, BMAL2, PRKCE, CYSTM1, GUCY2C, FGFR4, MAN1A1, C6orf58, C5orf46, UNC13D, GPAT3, TMEM255B, SEMA6D, ZNF311, LRRC15, PRLR, ARHGAP6, ASB9, TMEM265, NXF3, PARD6B, MCF2L2, AGAP1, ANKRD31, RSPO3, PRSS16, PRKCH, PSD3, ELOVL3, CHMP4C, CCDC81, RELT, PLD1, YIPF6, SQSTM1, PIK3CD, KLF9, DNAH11, TP73, PLAU, NPAS2, RNF144B, STXBP5L, ADORA2A, GPR155, GRK5, SFMBT1, KCNAB1, SIPA1, GSTT2, TMEM171, LYPD6B, ICAM1, ARHGAP15, SULT1A1, CFAP263, NUAK1, TMEM132A, SCAMP5, TNIK, DUSP26, MCTP1, ARRDC4, ASPHD1, KLHL23, FAM228A, KRT222, DDR1, TVP23C-CDRT4, TAF4B, PSORS1C1, SYTL5, DNAAF19, TENM2, CACNB4, TMCC3, TCEAL5, GNG2, EGLN1, RPS28, SNX10, C11orf96, NIPA1, WFDC3, LAMP3, MAP7, COQ10A, KIF21A, ABCD2, TNK1, LIPG, SLC4A11, CDRT4, NDP, OSCAR, STX3, INPP5J, TSPAN15, CHRNA1, NKX3-1, CRIP1, ODAPH, GSTT2B, ARHGAP4, LRP4, ST8SIA4, PGPEP1, MPP4, KIAA1958, KCNT2, IZUMO1R, PIDD1, GPR35, ABCA5, C12orf60, SLC12A7, SLC22A5, IGF2, LOC102724428, ZNF396, ARHGAP28, TNFRSF10B, MYH15, ATP6V0A4, KIF5C, KCNN4, APOL3, FPR3, CD1D, ANKRD30BL, HMCN2, CTSS, MUTYH, DNAH8, ARG2, SLC40A1, BSN, PLEKHA1, CREBRF, TAGAP, ANXA10, SMOC1, PIPOX, CFAP97D1, IGFBPL1, ARHGEF28, ADAMTS13, P2RX7, HES7, PDE3A, SERPINB5, CFAP44, CYP1B1, PTX3, ARL14, PNPLA3, CXCL1, CDIP1, ARHGAP45, RAB20, MCC, NAMPT, ACSL5, IL23A, MINDY1, NPC1L1, ANKRD13B, RORA, BTG3, LRATD1, CLSTN3, FAM24B, CCN4, FAM111B, MERTK, GPR160, ITPR3, C6orf141, RHBDL2, DNTTIP1, PPFIA4, EPS8L2, RPS6KA1, PGF, CERKL, TNIP1, IDO1, ELAVL3, PRAP1, EGR2, ELF3, MGST2, ST6GALNAC2, CTSK, HSD11B1L, CSGALNACT2, MANBA, DNAJC12, PSEN2, SHOX2, CYP27C1, HCLS1, SPESP1, MAP10, TIGD3, MYRF, PDZD4, CHST11, TMEM217, CRYM, CRACR2B, GDF15, PDE2A, JPH4, MXRA5, GRK3, RSPH3, PARM1, GET1-SH3BGR, TMEM178A, TFRC, NOL3, PNRC1, TLR9, KRT81, ZNF354A, PACC1, MFSD6, ULK3, SLC30A3, TMEM154, NECAB3, CMTM8, CCDC85A, TENM4, EREG, SULT1C4, ADAMTS14, TM7SF2, KCTD14, MAP3K12, P2RY1, SPOCK1, TPBG, KLC3, C15orf62, F8, ARHGEF37, ADGRE2, MTFP1, BMP3, RIMS3, MAFA, ASPA, GALNT16, C11orf87, TNFSF14, AFF1, CLDN11, MCOLN3, HS1BP3, TTLL5, ATP7B, FAR2, PPP1R13B, H3C6, SH3GL2, ABHD6, DNAH1, ALDH5A1, ATRNL1, NR3C2, ATF7IP2, APOE, RFLNA, RRN3, GBP5, PDGFC, CCDC88C, MAT1A, MYO1D, CRMP1, SEC14L6, PPL, AMIGO1, CARNS1, SMOX, PILRA, DUSP5, ACER2, DKK2, FMO3, RGS2, ADGRB2, TMOD1, CYGB, CHRNB2, SLC37A1, CCDC180, ANKRD6, RASL12, PLK3, LRRC7, PLK2, NEDD4L, SLC26A7, ADORA1, CAPN14, ACP7, L1TD1, CASP4, SH2D1B, TM7SF3, PPIF, MXI1, GCA, FAM161B, POU2F2, CRYBG2, KL, FOXA3, ZC3H12A, EYS, F3, CYTL1, ERRFI1, SLC7A14, LY75, CXCL3, EPAS1, BTG2, UNKL, HECW2, KCND1, GDNF, TNFAIP3, ITK, CCDC158, KCNS3, IL32, PRDM1, MCOLN2, MPV17L, MAFG, CP, CSMD2, ARHGAP39, MMP24, NHSL3, MRGPRX3, TRAF3IP2, TBC1D30, BMP8A, PPP1R16A, PITX2, PPP4R4, PRDM8, NFKBIE, RTN1, MT1F, SPAG4, SLCO2B1, ENO2, MRGPRX4, DOCK9, DERL3, IGSF9, LRBA, SPTBN2, WNK3, GATA4, IRF8, DAW1, NET1, GOLGA8A, IL6, BAAT, FABP3, H2AC25, NRROS, SACK1H, NOX5, NRP1, SLC23A3, CAMK1D, CCL7, LRRIQ3, TMC7, SMPD3, SLC16A6, RIPK4, AKAP12, TFEB, AIFM2, ALPK3, LRRC36, ITGB4, LURAP1L, CLDN1, MTUS1, MGAT5B, ADAM23, LRRC23, OGFRL1, LRRIQ1, SLCO4A1, ADPRH, A4GALT, GPD1L, CHST2, CLMB, ACOT4, RHBDF2, TPD52, ENOX1, RYR3, MAST1, TMIE, LPAR3, SERPINA5, GJA5, CCNE2, ALOX12B, PSAP, FAM43B, ACAD8, TMEM144, FAM184A, CPEB4, C2CD2L, CDKN2B, STRIP2, DCP2, EDEM1, PLEK, SATB1, ARK2C, ETV4, MAST4, ZMAT3, RAB39B, ZFP3, EGFLAM, TSPAN2, ANO2, CHST6, AK7, MT1M, ISYNA1, SLAMF8, PDK4, PLS1, PAX6, ERC2, PLCXD2, ENO3, PAK6, PTPRN, ALS2CL, CCDC24, RASSF10, GMNC, DNAJB9, NKX2-6, MYO5B, SCARF1, SESN2, AP1G2, PIGP, COL9A3, DNAAF3, SPMAP2L, CSTA, GREB1, PDZD7, OTP, IL12RB2, LGMN, NFIB, CPO, CGREF1, CERS6, PLEKHG6, NCKIPSD, CYFIP2, SPATA18, SPRY1, RABL2A, EGFL6, NHLH1, ZC2HC1C, LIPH, MYO1F, NKAPL, GSTM5, ANKDD1A, GAN, DNAI3, TMEM35A, HTR1D, WDR31, EPOP, EPHA2, GPR4, GBP4, VSIR, RPP25, TNFAIP6, FUCA1, AMDHD1, ARHGEF16, LGR5, TYRP1, TMEM229B, RASGRF1, H1-2, CTC1, BDKRB2, CD6, KIRREL2, ZC3H8, LAPTM5, ROR2, RAP1GAP, PDZK1IP1, CFB, KIAA0408, ENHO, PIERCE2, LYPLAL1, CARD11, ALAS1, ATP6V0B, OLR1, MIB2, TAGLN3, TRPA1, CLCA2, CREB5, C16orf46, AGT, DTNB, GP5, MACROH2A2, KMT5C, IGFBP5, PTPRE, GSAP, RHOF, ZFAND1, SDCBP2, PROM2, MREG, KIF21B, B3GALT5, PTPRH, ANPEP, GNG4, SHISA2, USP31, CYP3A5, MAP3K9, TMEM107, ARMH1, TAPBPL, CLMN, PCDH12, NOL4L, FHDC1, MIXL1, RRM2B, CFAP68, HIF3A, PIK3R6, RAB27B, CLGN, ARHGAP27, LCE2A, NPTXR, SPINT1, LAT2, CD38, FAXDC2, HSD17B14, MIX23, RAB15, RIMKLA, ATF3, BICDL1, ABCA3, ZDBF2, GFI1, ARHGAP30, SCN5A, FLVCR1, DRAM1, ALDH1A1, ESYT3, CTSF, DHRS12, TMEM201, KCNAB2, SEMA3E, MSC, TMEM100, MEGF10, SIK1, ZNF385A, PLEK2, ABCB4, ARHGAP24, IL1B, CUBN, FDXR, ABHD3, MGAT4A, CA7, PCDH1, TEC, GPSM3, FMNL1, HTR7, STYK1, BDH1, RP1, NECTIN4, ARHGEF4, GAD1, MISO1, DDIT4L, STPG1, FZD3, ABCA1, RHPN2, BIN1, NYAP2, PGBD4, TRIML2, MMP15, CCRL2, NMU, SLC27A2, STK32B, LYG1, MAFF, CLEC14A, SLC12A8, N4BP2L1, PLA2G6, CES3, FZD5, ITPKA, ITGAX, HMSD, APOL1, PCSK1, MTMR7, TTC9, ADAM22, EPGN, FBXL16, CHST1, NCOA7, LAMA5, ERMP1, MGP, FGF2, ZNF664-RFLNA, SPOCK2, ABCA7, CYP2S1, COL4A5, INPP5D, EGLN3, SMN2, RUNDC3A, UCN, TUBA4A, GAS2, ABCB1, HOMER1, SULF2, FREM1, CAMK2N2, PITPNM1, HLA-B, FAT3, BRMS1L, GRIP1, ZMAT4, ILDR2, LAMC2, ABCA8, FAM234B, C3orf80, PTPN2, EMILIN2, RNF144A, APLP1, SCG5, HRC, CD82, TM6SF2, PIM2, CAMK4, KCNJ15, BEX2, GCHFR, TIMP4, NPIPA1, NRCAM, ABCA12, TUBAL3, DOCK8, DGKG, HOXC13, MYO5C, PID1, CDKN1A, PLAAT3, SLC1A3, LYNX1, SLC26A6, NEK11, PTPRB, MMP12, PLP1, GXYLT2, SLC46A3, CD24, GDAP1, DACH2, RMND5A, MST1, ADCY4, DHRS13, ARAP2, JAM2, GRM2, BMF, CDK18, SYTL3, NAB1, ACTG2, CELSR1, TGFB2, TRIM9, RARB, PIANP, TMEM71, RNF112, PLA2G4C, IGSF3, MTHFD2L, FANCL, MPP2, GPR75-ASB3, TNFRSF11A, FAM81A, CSF3, ABCA10, IRAK2, TLR6, CLK4, ECE2, ZNF488, CCL20, ADAMTS9, SLC39A8, BIRC3, LRRC8B, SLAMF7, ADSS1, ARHGAP44, TGM3, ENTPD3, PAK3, CCL2, RSPO4, LGR4, CRISPLD2, ATP8A1, DRC12, CHRNA9, RASEF, CYP19A1, ARL10, FOSB, HECTD2, SLC25A21, ABTB2, AK4, ADAM8, PMEL, PTPRO, DTNA, TNFRSF10C, DENND2A, FAM163A, HDAC9, MLLT11, MSLN, VAMP1, PADI3, TMEM91, ACAP1, CIB2, TNFSF9, TNIP3, SPSB3, MGMT, TNFRSF9, KIAA0319L, CDH3

Column: 41586_2023_5710_MOESM4_ESM.xlsx-ED_Figure1-Unnamed_67
Genes (1540): FZR1, DCC, FAT4, NHSL1, PHKA2, NT5C, IRF7, PIN1, ZNF559, TTF2, HYKK, CMPK2, TES, ACADSB, CDH11, MAMLD1, LACTB, DDX49, GMPR, MFSD12, SMARCA2, PCDHGB2, ZNF618, KCNAB3, INPP5A, ZNF44, TRNP1, CIRBP, LPAR1, PCDHGA9, GAS2L3, YAE1, CAMK2N1, OVCH2, CCDC61, LIX1L, ERBB3, FZD7, SAMHD1, TRIM25, ANLN, TIMM13, ACTR3B, COL8A2, C8orf44-SGK3, ZNF551, MAP4, DIP2C, NAGA, ANO1, RCAN2, HIBADH, MMP2, H6PD, ANKRD35, MALL, NUDT18, PLPPR3, NCKAP5, ERBIN, HYCC1, DNAAF5, GARRE1, CGB5, RP9, ID2, PEX11G, POU6F1, LARGE1, SUMF2, SULT1B1, ZNF101, ALKBH7, PARP12, DPY19L3, MIDN, HNRNPA1, SSPN, PRICKLE1, RHOBTB1, GMFG, DHPS, DAAM2, RBM3, CCDC85B, IL17RA, PPARD, F2RL2, FBLN7, PCDHGC4, SYN1, PCDHGC3, XKR5, PRAG1, RABAC1, TEF, ARHGEF17, TMEM60, PCDHGA1, DDX39A, LAP3, HSPG2, DHX58, CHST15, WNT7B, CSMD1, HDAC5, CGB7, CUX1, KRABD1, PLCB4, GABRB1, CCDC71L, WIPF1, DNLZ, ZNF155, IFI16, MYADM, POLR2E, RAMP1, ARPC1B, ZFP30, FBXO17, TDRP, F2R, COPZ2, LRP11, KDELR2, ARHGEF10, TENM3, SMAD9, DAZAP1, SLC38A2, HERC4, POLR2J, IFIT2, NES, ZNF287, CPED1, HAGHL, LRP3, PCDHB13, ZNF555, MAGED1, NT5M, PSMG4, U2AF1L4, MDGA1, IGF2BP3, ALPK2, TEK, PCDHGB7, CSNK1G2, TMEM121, OR2W3, NCS1, TCF4, LOC728392, ZNF43, PSG5, COPE, S1PR3, GYG1, CNTRL, PYCARD, RNF213, SPATA31E1, SNAPC2, ARHGEF6, MID1IP1, GPRIN1, TMEM8B, AMPH, SPIN2A, SHKBP1, HAUS7, SELENON, ALG9, STMP1, C1QTNF9B, TYMP, CDCA7, RBM43, TMSB15A, SCUBE3, ENDOG, NUDT11, ANG, ZNF414, EVI5L, IRF9, ZNF320, PEMT, PHF14, XKR6, ZFP36, ZNF433, SMARCA4, SAPCD2, KIFC1, ARHGAP33, ZNF266, HNRNPUL1, LTBP1, BTBD3, SARS2, GNPAT, DCXR, SETDB2-PHF11, CRABP2, FLNC, CORIN, ARL4A, PRX, HMGB3, PTCH1, KCNK6, ANKLE1, ALDH1B1, GLCCI1, NID2, CCDC144A, ELFN2, HS3ST3A1, CLDN4, GYG2, NMI, ZFP37, TSNARE1, TLE5, ZFHX4, HDGFL2, GLI1, TUBA1C, USP42, STAG3, AADAT, NREP, SHFL, TINAGL1, PCDHGC5, TNFSF13, ZNF772, EBF1, EPN1, INSR, NOTCH3, STING1, ACTN4, FIGNL1, RAVER1, NSMAF, VAMP8, ZNF730, GPR161, ELAPOR2, CHN1, BABAM1, CHRM2, KIF13A, OAS1, NTN4, TENT5C, NUDT10, SYDE1, CASS4, PDCD1LG2, LRFN4, RGS12, URM1, NR4A1, FBLN5, COL15A1, MYL5, PC, CD63, SIX1, TAMALIN, MEIS1, HEPH, LAMA2, DUSP1, SELPLG, GK5, FAM180A, MPV17L2, S1PR1, WDR18, GPR63, NQO1, ALDH1L2, RPS6KA2, COQ3, INPP4B, NTF3, BATF2, APPL2, GNG11, OPN3, DIRAS1, DNASE2, SLC4A4, ZNF699, PRRX1, GSDMD, HLCS, IQGAP3, RAC1, GPAT2, RGN, FOXC1, WNT16, ANKRD28, TBXA2R, ENPP2, ARID5B, IRS2, ADA2, FOXL1, KAZALD1, PLEKHG4B, RPL12, ZNF154, FSBP, EPS8L1, PSAT1, SOAT2, PKDCC, TMEM140, SAMD9, SSBP2, SYNE3, AP3D1, SOX6, SOX5, KIAA1614, ELF1, GSTA1, LOC391322, IDH1, DPF3, ATAD3A, TOX, AMOT, DOT1L, HERPUD2, SLC44A2, GP1BB, LTBP2, TMEM240, NT5DC3, FHIP2A, LMF1, SORBS3, LSAMP, ZNF254, GSTM4, TMEM130, SP100, HMG20B, ADGRA2, TMEM250, TCF21, NFIC, NTRK2, SOX11, CAVIN1, PCDHGA6, TUBB, PPP1R14A, RPL18, LDB3, CDK5RAP2, ASNS, GANC, ZNF415, GET3, TNFRSF19, LGALS1, FBXO4, MRAS, SEMA5A, RPL3, LUM, KLHL13, FUOM, TCF12, MAN1C1, BDNF, C12orf75, BEND6, UTRN, PIK3AP1, SSC5D, LRRC59, MYH10, ST3GAL5, CISH, CILK1, VSTM4, RNF150, IGFLR1, TMEM98, TBCK, ZNF469, ZNF502, CAMK2D, CLEC3B, PITRM1, EDIL3, RPL35, MTHFD1L, CACNA1H, ZNF501, IRF6, HNRNPDL, FASTK, NKX6-1, CCDC149, MBLAC2, ELAVL1, CD59, TRIM6-TRIM34, UBXN6, PLXNA2, PTPRQ, AKT2, RAB3B, SRRM3, ALCAM, CCNA2, GJA3, QNG1, SLC27A1, TLE1, ZNF213, ADAM33, THBS1, TRHDE, FAM174C, SHMT1, GUF1, SAMD11, PCDHGB6, DEF6, AMOTL2, PHF11, BTBD2, MTCL1, SH3RF3, ZFAND2A, ACTC1, ZNF431, DBP, NFATC1, CRHBP, MPLKIP, CCM2, ACTG1, C1QTNF7, TRIM21, SH3BP4, PRXL2B, GPX7, NEURL1B, ADRA2C, CPS1, NICOL1, ZNF442, OXTR, LIMA1, PGM5, CDC14B, NR2F1, ADPRHL1, BORCS8, GADD45GIP1, ZNF736, DCAF15, SAMD9L, SFRP1, SLC49A3, IL17RE, FN1, UBA7, COX18, EGR3, ATP5F1D, CCDC159, PTPN13, RNASE4, PYCR1, CTDSP2, OLFML3, SLFN5, LMOD1, BAK1, ZNF441, GABRB3, KCTD15, POLD2, HABP4, AHNAK, GRTP1, ADAMTS2, FAM32A, SURF4, IFI44L, ELFN1, ITGA10, IHO1, PLPP2, CD248, CDK15, ZNF564, ICAM4, VAX2, TRIP13, TRIM58, SMC2, ZNF83, DGKI, CFAP46, JARID2, PRSS12, LMO4, DIO2, LOXL1, TRIM28, MMP19, GRPR, SPTBN4, TRMT9B, SH3YL1, ZNF470, CHMP2A, RFLNB, PIP5K1C, RIPOR2, IMPDH1, SCN3A, RASIP1, MRPL4, BST1, PPARG, PCDHGB3, ELN, HNRNPD, CNN2, LTK, MAMSTR, TNFSF12-TNFSF13, TNRC6C, SECTM1, INHBA, RIGI, SPC24, HEYL, PDGFRA, TRIR, TTYH2, NPR3, FBXO6, ZNF596, POFUT3, NDUFA11, TCTN1, SEC16B, TRIP6, OAZ1, ACE, MSR1, ZNF677, OFD1, RDH13, HAUS8, SPOCD1, DAGLB, PLA2G4A, KANK2, TIMP1, ZBTB45, FANCC, FRK, TLCD3A, ANXA2R, NMRAL1, TTLL11, XAF1, LY6E, TANGO6, B3GALT6, ZNF786, ACVRL1, SLC39A3, FGD4, SLC38A5, PBX1, MFAP2, ABRAXAS1, C1orf198, DDX60L, CCDC92, TUBB3, NIPSNAP3A, IFITM3, GHDC, EIF3B, LYPD1, ANKRD65, BGN, RELN, FBLN2, EEPD1, NIPSNAP2, CTHRC1, NCAM2, ARF5, CNN1, DOP1B, CDH6, CLEC11A, CHAC1, SNRNP35, PPFIBP2, COL5A1, UROS, ASS1, KIF17, FCRLB, CPAP, C8orf82, C19orf53, APCDD1, RBFA, PYROXD1, C1QL4, SPIN1, SYNE1, EIF2AK2, LBH, FBN2, NAALADL2, MECR, GPX4, TECPR1, NACAD, NAGLU, CCZ1, KCNE4, KDELR3, MKX, LIMS2, TNS3, CBR3, PCDHGA10, ECHDC3, FOXRED2, ADIRF, SYNPO2L, SLC13A4, ZNF547, OASL, EGFL7, C11orf68, SNAI2, DDHD2, KAZN, MRC2, HMGB1, ZNF558, SMIM7, HAPLN3, GPC6, GIPC3, FOXE1, KCNK1, SLC66A3, PLEKHJ1, ADRA1D, ATG4D, DCLK2, CEP89, KDM1B, CRISPLD1, NEK7, TSHZ3, TAF7L, HSD17B1, GFRA1, CITED2, MVB12B, STX10, APCDD1L, GGACT, NAPEPLD, COX20, SGK3, ZNF417, SACK1D, CYTH3, COL6A3, HLA-C, MEGF6, CACNA1C, PDAP1, P3H3, RNF115, PTGS1, PCDHGB1, DNHD1, RGS4, AIMP2, CDH4, ANKRD16, ZNF69, DOK1, PCDHB7, NXPH3, PCED1B, THNSL2, MRPL41, PCDHGB5, PLPPR4, SMIM30, SLC35B4, SCUBE2, TMEM117, CALU, AP1M1, EXTL1, SETDB2, PIMREG, CRIP2, PLAC9, TCF7L1, ACOT11, GREM1, MIOS, APOBEC3A_B, KITLG, KANK1, NUDT17, THOP1, TRAPPC5, JPH2, TSHZ1, ZYX, CRIM1, NFIX, DCN, SCN9A, TMEM47, MAPK10, CHSY3, ZNF132, ARHGDIA, HIP1, GPC1, HSPB7, CRELD1, MILR1, TJP2, GGT5, TIPE1, MLLT1, WIZ, ZNF738, TAF9B, ZNF568, TCTN3, PIERCE1, CCDC80, RAB4B, GPER1, USP18, NCF2, NEK3, SLC16A9, WWP2, GPR137B, TIMM44, NECTIN3, MEF2B, ZNF333, SOD3, ZNF486, TIAM2, LSM7, DSEL, ZNF761, APOLD1, IMPA2, RTL8B, KLF2, LGALS9, IFIT5, LNP1, NLRP10, FLRT1, OSBPL1A, BACE1, FOXF2, RFXANK, BLVRB, TMSB15B, ILF3, PNPLA6, ISG15, TRAM2, PTN, COLGALT2, SPARC, MYLK4, RFX2, SIM2, PPP1R35, ARHGEF18, NUDCD3, ZNF616, ZNF763, TYK2, LIN7A, SCN1B, HGF, ATP8B1, PIK3R2, EEF2K, SHROOM3, CBS, CD320, MATN3, RASA1, SLC7A5, ASPSCR1, FAM120A, MEX3A, RNF216, A1BG, ZNF471, TNRC18, MDFIC, FH, MYDGF, LDB2, S100A4, SMAP2, DNMT1, OBSL1, STK26, DDX43, ZNF223, HSPB6, WDR83OS, MFGE8, CAVIN4, OLFML2B, SNRPA, PCDHGA2, AGAP4, CALHM5, MXRA8, GLT8D2, SLC8A1, HACL2, NUDT16, ATP10A, TPGS1, PCOLCE, TEAD2, ZGLP1, JOSD2, CDK13, WRN, RNF126, FAP, FBN1, IRX2, TBCB, FGF5, HADHA, FZD4, CCDC124, ZDHHC24, BAHCC1, ID3, RAB11FIP4, SYNPO2, ZNF784, MEF2C, ADAMTS7, ZNF804A, LIG3, PABIR1, SSH1, TWIST2, ZNF300, SND1, TRIM14, AK5, FGL2, TMEM120A, NUDT1, DSCAM, MDK, P3H1, BCKDHB, MINDY4, KIF20A, PLPP3, TUBB4B, AP5B1, CSRP1, WDR91, ZNF85, SLC6A16, TRIM6, GRK4, TRPC6, HNRNPA2B1, IL21R, NLGN1, LZTS1, DNAJC22, CORO1C, ZNF813, AUTS2, R3HCC1, C1RL, MYOF, CHFR, GADD45B, LIPE, SIGLEC15, KIF18A, PARP10, GAS1, AFG1L, ZNF579, NUMBL, QTRT1, COXFA4, COMP, PGAP4, SRGAP1, PCDHGA11, ZNF135, TMEM220, PPP1R12A, SNTB2, COL5A2, MX1, G0S2, ADISSP, FAM171A1, LRRN3, KMT2E, ZNF140, PRKAG2, TRAPPC2, REN, COL11A1, IER2, WWC3, GRIK2, AR, NDUFB7, PPDPF, MICAL2, HELZ2, EGR1, LY6K, C1QTNF3, SLC20A2, UBE2S, RPS15, UACA, PTER, HIC1, RECK, GPSM1, PLEKHA6, ATOH8, ZNF608, ACAN, SOCS2, PARP14, RGS20, STAT1, ZNF688, IRAK1BP1, YJU2, SETD9, ZNF732, KHSRP, MYO1C, ARMC6, TRAPPC12, MEIS3, INTS1, DIXDC1, NELFB, ACTL10, THSD1, CPNE3, ACOX3, SLC12A9, ADAMTS4, LYSMD4, TRIM55, SMIM43, STX8, GALNT10, SEMA3A, ETHE1, HS3ST3B1, GRIN2A, CGB8, CTTNBP2, NEXN, RPL36, SUSD2, TCF3, BAALC, FASTKD4, PEBP1, LHPP, ZNF587B, CCN2, PCDHGB4, NUDT8, FST, PAK4, ADAP1, CNDP2, FIBCD1, ABCB8, RHOBTB3, ATP9B, SERTAD3, DLC1, CCDC8, RPH3AL, PLOD3, CRYBB2, MMP16, GSTM2, CALR, CDK6, DDAH1, HCN2, LASP1, NLN, MIEN1, DPP7, ACP5, ANP32B, CAVIN2, RAP1GAP2, WDR83, BRIP1, CNPY4, GPR37, PPP2R3A, MYO9B, MFRP, LONP1, COL5A3, CXCL12, SH2D4A, BORCS8-MEF2B, FOXP2, IER5L, EPSTI1, TK2, DDAH2, RNASEH2A, EBF2, AFAP1, ACTB, NAALADL1, NPAS1, SPRYD3, RNASET2, IFIT1, FBXO24, RBM24, PCDHGA7, ATP9A, PLCB1, GAL3ST4, MBD3, VASP, HERC6, SCARA3, SNX18, ZNF814, ICAM3, ANAPC15, ID4, TBX5, PHYHD1, FANCE, DEPDC4, DOK5, TTYH3, ZNF234, NPIPA5, ZFPM2, ADRA1B, ENPP1, INHBB, ZFP28, CIDEB, KIAA1755, HTRA3, FUS, SNED1, MOCS1, ZNF440, GCDH, CROT, ABCC9, TK1, ANK1, PRR16, VPS28, GSTT1, OLFM2, PGLS, GTF2F1, EFEMP1, GLI2, PTGR3, EEF2, TRAPPC9, ZNF816-ZNF321P, PDLIM1, NPEPL1, NRGN, DTX3L, HSPB2, RPS9, CYB5R2, ANKRD18B, PCDHGA4, PCDHGA5, AXL, LMO7, JAZF1, HUNK, HHIP, AP5Z1, PCDHGA3, DNM2, FAM162B, ZNF560, SH2D5, TIMM50, CHAF1A, SLC2A12, GBP3, ATP8A2, LRRC4, ASPM, ZNF100, ODF2, PRXL2C, IFI6, MEX3D, PTPA, PITPNM3, SLFN11, B3GALT2, WTIP, RTN2, ADAMTSL1, KRT19, KLF17, PTGER2, LIAT1, KCNQ5, TRIOBP, MYBL1, AVPI1, COLGALT1, FOXC2, SNTB1, PDLIM2, TBC1D2, PLCH2, PRKAR1B, PDE4A, GRAMD2B, PABPC4L, FPGS, DPPA4, NSD2, HOXA7, PKN3, ISLR, TRIM34, DENND1B, OLFML1, RFX8, CAPNS1, SPMIP4, DBNL, EBF3, PPP1R3D, SP110, FLT1, KCNH1, ID1, LENG9, IFIH1, TNPO2, TRAPPC2B, PRRX2, MED16, UBE2E3, NIPAL2, FSTL3, PGAP3, UNC93B1, FBXW5, C7, TRH, APBA1, CCDC146, ANKRD44, PTMS, CDC42EP5, LRRC75A, KIRREL3, ZNF613, CRYAB, ZNF595, LOXL4, AHRR, DECR1, FGD1, NEDD9, DUS4L, EMP3, ZNF358, ATP2B4, ZEB1, PENK, DUS3L, FAM89A, SPON2, GPC2, REXO1, ZBTB46, AGTPBP1, MC1R, KHDRBS3, WNT5B, S1PR2, C5, FAM131B, IGFBP6, IRS1, MOK, TDRD7, SLITRK1, A2M, ZNF225, HS6ST1, UHRF1, PDE5A, ZNF682, METRNL, GSTK1, TNFSF12, PCDH18, RPL22L1, IFIT3, ATP6V1B1, XYLT1, LMNB2, PDE7B, ZNF439, ARHGAP20, PCDH7, HR, MAD1L1, POTEJ, HAUS5, MXD3, FSCN1, PLSCR1, NDUFS7, RHOD, BANK1, ZNF224, IL12B, SERTAD4, STAT2, MCM7, SALL1, TSEN15, GSTM1, TMEM204, RGS14, MTFR2, OSBPL3, TAC3, PLEKHA4, MAGI2, CAV2, KIF22, ERV3-1, ZNF426, IRAG1, CACTIN, NPTX1, MX2, NR2C2AP, FMN1, CAVIN3, APOBEC3B, BICRA, UBL3, ZNF766, COL1A2, NR2F6, SSBP4, DZIP1L, NMT2, TWIST1, LDLR, POMZP3, PGBD5, NTMT1, TMPO, CD109, ADAMTS5, ANKRD13A, NUPR1, OAS2, R3HDM4, FZD2, FBLN1, SCFD2, ITGBL1, MPND, RGMA, SMARCD3, IFI35, LRFN5, TMEM119, SOCS5, COL1A1, NXN, DENND3, VSTM5, HBE1, NAB2, ISOC2, MBLAC1, H2AZ2, IFI44, LHB, CAPG, CKB, PDGFRB, CMKLR2, VGLL3, PTMA, FKBP9, CIMAP1B, SLC35E2B, CRLF1, ST6GAL1, TUBA1A, C11orf91, EML5, ELOF1, PRKG2, HSPB1, OSR1, GREM2, LTBP4, TMEM200C, FGFRL1, CPTP, NACC1, DAB2, GRIK4, MIPEP, ARHGAP23, NGF, GMDS, SLC14A1, MEIS2, COL3A1, RAD51, FBXW4, KCNK2, WNT2, ZNF480, CNKSR3, SLC7A11, CARM1, CDKL1, GJA1, GPC4, GDF5, SKIDA1, ZNF112, PCDHGA12, TXNRD3, SLC36A1, SAMD5, SH3GL1, CSRP2, PLXNA4, RPL7A, PTPN18, NPW, BNC2, PDE3B, RADIL, SEMA3D, TSPO, LMNA, PCDHGA8, TENT5A, TMEFF2, TPM4, PER3, ATP5MF, MYD88, SLC6A9, ENDOD1, ZSCAN18, TMEM160, F7, ZNF117, PITPNM2, EHD2, LIG1, KCNA6, UPF1, HOMER3, OAS3, ATP10D, SYT15, GSN, HFE, B3GNT8, INSIG1, PARP9, MASP1, NRXN3, SMAD6, RUNX1T1, CREB3L1, IFITM1, FMN2, P3H2, CORO2A, FRMPD4, MKRN3, SHISA3, DDX60, CENPW, TSPOAP1, CTIF, TPMT, PEPD, ERFE, PAOX, MAF, CHLSN, C1QTNF5, CAV1, SLC43A1, ADD1, PI16, MEX3B, MAGEB17, WNT10B, PKMYT1, DTD1, MYPN, CLIC3, TPM1, CTSL, REX1BD, NOD1, CHL1, ZNF491, TMEM106A, QDPR, YIF1B, SYT12, RAB34, CCL5, IGFBP3, BLVRA, SPATA6, ALDH16A1, ARNT2, HOXC8, BZW2, SYNC, ADAR, PCOLCE2, ULK4, ZNF506, PTGIS, TAGLN, LOXL3, CLIP2, HTR2B, ZNF671, MECOM, MARCKS, ICAM5, RXRA, GAS6, MVB12A, HNRNPM, RAPGEF4, TBX2, KRT7, CCBE1, EPB41L2, GPR85, ATP8B3, CDKN2C, SCN7A, AP2A1, MMP17, PLIN3, PSCA, SLFN13
